Paper: PMC7292366
Gene lists read by software from the paper's tables and supplementary files (Rummagene). Names were converted to human gene symbols, whatever the organism studied; row order is not kept.

Column: v1.xml-Table_2-Gene
Genes (23): ADCY1 AKT1 AKT3 BAD BCL2 BDNF CACNG2 CLOCK CREB1 CREM CSNK1E CTNNB1 DAOA DGKH FAIM FKBP5 GSK3A GSK3B HTR2A IMPA1 IMPA2 INPP1 KCNMB3

Column: v1.xml-Table_2-Gene_1
Genes (22): MAPK1 MAPK3 MARCKS NRG1 NTRK1 NTRK2 NTRK3 P2RX7 PDE11A PDE4B PER3 PIK3C2A PIK3C2B PIK3CA PIK3CB PIK3CG PLCG1 PPP1R1B SLC10A5 SOS1 SOS2 YWHAG

Column: v1.xml-Table_3-Gene
Genes (9): ADCY1 CACNG2 NRG1 NTRK1 NTRK2 PDE11A PDE4B PIK3CG SOS2

Column: v1.xml-Table_4-Gene
Genes (11): BDNF CACNG2 CLOCK FAIM MAPK1 NRG1 NTRK1 NTRK3 PDE11A PER3 PLCG1
